Source: Rummagene, which extracts columns of genes from supplementary tables. Genes are given as human symbols even where the study used another organism, and not in the table's order.

Genes (11): B2M, CTNNB1, DDX17, EEF1A1, EEF2, EIF4G1, EIF5A, GAPDH, OAZ1, PKM, RPL8
Column: 42003_2021_Article_1862.nxml--Gene
Caption: was used according to the standard procedure. Primers for the genes (oaz1, act, ctnnb1, b**2**)  Primers used in RT-qPCROAZ1ACTCTNNB1B2MEIF4G1EIF5AGAPDHRPL8EEF1A1EEF2DDX17PKM2

Genes (49): ELAVL1, EWSR1, FASTKD3, FMC1-LUC7L2, FUS, G3BP1, HNRNPA1, HSPA1A, HSPA1B, LARP1B, LIN28A, LSM1, LSM2, LSM4, LUC7L2, MEX3C, NELFE, NOB1, NUP153, PABPC4, PPIE, PTBP1, PUM1, PUM2, RBFOX1, RBM10, RBM15, RBM23, RBM27, RBM34, RBM39, RBM4, RBM45, RBM4B, RBMS1, RBMS2, RBMS3, RBMX, RBMXL1, RBPMS, RNPC3, SAMD4A, STAU1, STAU2, TIAL1, XPO5, YBX1, ZCRB1, ZNF239
Column: 42003_2021_1862_MOESM9_ESM.xlsx-Feuil1-Unnamed_1
Caption: from the Human Protein Atlas database in category “RNA binding” and filter for “RNA human”4**6**  Supplementary Data 6

Paper: PMC7979924
